Paper: PMC9857115
Source: Rummagene, which extracts columns of genes from supplementary tables. Genes are given as human symbols even where the study used another organism, and not in the table's order.

Column: children-10-00128.nxml--Unnamed_0
Caption: SCGF-β, and HGF were elevated in the rejection group compared with the non-rejection group (**Table 4**)  Cytokine levels in rejection and non-rejection samplesCXCL8CXCL9CXCL10IL-16IL-18CCL4MIFSCGF-bHGFsCD25ICAM-1IL-6CCL11IL-3
Genes (11): CCL11, CCL4, CXCL8, HGF, ICAM1, CXCL9, IL18, MIF, IL6, IL3, CXCL10
